Paper: PMC7391697
Gene lists read by software from the paper's tables and supplementary files (Rummagene). Names were converted to human gene symbols, whatever the organism studied; row order is not kept.

Column: 12944_2020_Article_1352.nxml--Gene
Caption: In the 19q13 loci, hyper-LDL-cholesterolemia was associated with APOE rs7**2**  The characteristics of the three genetic variants used for haplotype located in the 19q13 lociAPOEPVRL2TOMM40EXOC3L2CD3EAP
Genes (5): NECTIN2, POLR1G, APOE, TOMM40, EXOC3L2
